Paper: PMC11975323
Gene lists read by software from the paper's tables and supplementary files (Rummagene). Names were converted to human gene symbols, whatever the organism studied; row order is not kept.

Column: ajn-2025-0056-0002-541982.nxml-Table_2-p_value
Genes (12): AGO2 AKAP6 APBA1 BAZ1A F5 GCKR OBSCN PTPRT RNF157 SEC24B TRIML2 ZNF512

Column: ajn-2025-0056-0002-541982.nxml-Table_3-Nearby_gene
Genes (10): AGO2 APBA1 BAZ1A CACNA2D3 F5 OBSCN PTPRT RNF157 SEC24B TRIML2

Column: Supplementary_material-Suppl.1-s1.docx-0-Nearby_gene
Genes (8): AKAP6 CNTNAP5 DIRAS2 FOXQ1 SLC7A11 SNX16 SPATA17 ZNF512

Column: Supplementary_material-Suppl.1-s1.docx-2-Nearby_gene
Genes (10): COG2 EPM2A FAM174B HDGFL1 LTA4H SEMA3D SLC4A10 SLC9A9 VDR ZNF407
